Paper: PMC12129098
Gene lists read by software from the paper's tables and supplementary files (Rummagene). Names were converted to human gene symbols, whatever the organism studied; row order is not kept.

Column: media-2.xlsx-S7-Unnamed_3
Genes (990): AAMP ABHD13 ABHD17B ACADSB ACAN ACBD3 ACBD5 ACOX1 ACSL3 ACTG1 ACTL6A ACVR1B ACVR1C ACVR2B ADCY2 ADNP ADSS2 AFAP1L1 AGFG1 AGGF1 AGO1 AHCYL1 AHCYL2 AIRIM AK2 AKT3 ALDH5A1 ALG9 ALPK1 ALX4 AMBRA1 AMD1 AMER1 AMIGO1 AMOT ANKRD50 ANKRD7 ANXA2R AP5B1 AP5S1 APLF APMAP APOL6 AQP12A AQP12B ARF3 ARFGEF2 ARHGAP18 ARHGAP24 ARHGAP25 ARHGAP39 ARHGAP5 ARHGEF40 ARID1B ARIH1 ARL11 ARL13B ARL15 ARPC5 ARRDC3 ASAH1 ASB11 ASH1L ASIC2 ATF2 ATG2B ATP1B2 ATP2B3 ATP2C1 ATP8A2 ATP8B2 ATRN ATXN1 ATXN1L ATXN2 ATXN7L1 ATXN7L3 B3GALT6 B3GNT2 B4GALT3 B4GALT5 BACE1 BARX2 BBS9 BCL11B BCL2 BCL9 BDH1 BDNF BIRC3 BMAL2 BMPR1B BMPR2 BNC2 BNIP1 BOD1L2 BPNT2 BPTF BRD2 BRINP3 BRMS1L BRWD1 C1GALT1 C1QTNF9 C21orf91 C3orf62 C3orf70 C5orf63 C6orf89 CA13 CABP2 CACNA1E CACNG8 CADM2 CAMK2A CAMK2G CAPN7 CAPZA2 CASP2 CBLB CCDC107 CCDC117 CCDC28B CCDC68 CCDC88A CCDC90B CCND3 CCNI2 CCR1 CCR4 CD2AP CD47 CD99L2 CDC37L1 CDCA7L CDH6 CDK6 CEP43 CFAP263 CFTR CHD7 CHEK1 CHL1 CHST3 CHST6 CIAPIN1 CIB2 CKAP2 CLCN3 CLDN1 CLEC16A CLVS2 CMKLR1 CMTM4 CNOT6L CNTFR CNTLN COBLL1 COL1A1 COL21A1 COL9A1 COQ5 CP CPVL CREB1 CREBZF CRH CSF1 CSMD3 CTDSP2 CTDSPL CTNNA2 CTXN2 CUL4B CXorf66 CYLD CYP2C18 CYP2U1 CYP4V2 CYRIA CYS1 CYTH3 DAAM2 DCAF10 DCAF16 DCBLD2 DCTN5 DCTN6 DCUN1D3 DDA1 DDN DDX10 DDX17 DDX21 DDX4 DDX6 DENND11 DENND5A DESI1 DHRS13 DHX33 DIDO1 DIO2 DIP2B DIRAS2 DKK3 DLG2 DLG4 DLGAP3 DLX1 DLX5 DMRTA1 DMTF1 DNAJC12 DNAL1 DNALI1 DOHH DOK6 DSC3 DSE DSEL DTHD1 DUSP4 EAF1 EDA EEA1 EEF2 EFCAB12 EFCAB13 EFNA1 EHBP1 EIF3J EIF4G2 EIF4H ELAC1 ELAVL2 ELAVL4 ELK4 ELOVL7 ELP4 EMP1 EMX1 EMX2 ENAH ENPEP ENPP5 ENSA EOMES EPHB1 EPM2AIP1 ERBB4 ERCC6 ERG ERI2 ERLN ERMN ESRRG ETV6 EYA3 F2RL2 FABP7 FADS1 FAF1 FAF2 FAM110B FAM13B FAM169A FAM199X FAM217B FAM219A FAM219B FAM227A FASTKD1 FBXL19 FBXL3 FBXO22 FBXO38 FBXO45 FCGR3B FDCSP FER FERMT2 FGD4 FHIP2A FIBIN FKBP1A FKBP1B FKBP3 FKTN FLCN FLVCR2 FNTB FOXJ2 FOXJ3 FOXN4 FRMD4A FRS2 FSD1L FSIP1 FSTL5 FUT9 FZD10 GABPA GABRA1 GABRA4 GAD1 GALNT2 GALNT6 GALNT7 GALP GATAD2B GCSAM GDA GDAP2 GDF9 GHITM GID4 GINS3 GIPC2 GJA5 GJB3 GLCCI1 GLI3 GLIPR1 GLIS2 GLO1 GOLGA6L10 GOLGA6L4 GOLGA6L9 GOLGA8H GOLGA8K GOLGA8M GOLM2 GOLT1A GON4L GOPC GPATCH2 GPD2 GPHN GPLD1 GPM6A GPR17 GPR171 GPR26 GPR88 GRAPL GREM1 GSE1 GSPT1 GSR GSS GTF2H1 GYPA H1-0 HDAC9 HDLBP HECA HECTD3 HERC4 HEXIM1 HIPK1 HM13 HMBOX1 HMGB1 HMOX1 HNRNPC HOXA1 HOXC11 HOXC6 HOXC8 HPGDS HPSE2 HS2ST1 HS6ST3 HSP90B1 HSPA9 HTR1F HUNK IBA57 ID4 IFIT5 IGDCC3 IGF1 IGF2BP1 IGF2BP2 IGF2R IL17RA IL36RN IL5 IL6ST INA INO80 INSIG1 INSM1 IPO5 IQCJ-SCHIP1 IRAK3 ITGA4 ITGA6 ITPRIPL2 JMY KALRN KAT2A KATNIP KCNE1 KCNG3 KCNN3 KCNQ3 KCTD1 KCTD12 KCTD8 KHNYN KIAA0319 KIAA0408 KIAA1549L KIF16B KIF5A KIF5B KL KLF4 KLF5 KLF7 KLHL12 KLHL22 KLHL23 KLHL28 KLK7 KMT2A KPNA4 KRT77 KRT80 KRT85 KRTAP2-2 KRTAP26-1 LAMC1 LANCL2 LARP1 LARP1B LATS2 LCLAT1 LCORL LDLRAD3 LEMD2 LEPR LGI2 LILRA1 LMO4 LONRF2 LPP LRIT2 LRP2BP LRRIQ3 LRRTM3 LTB LTB4R LTN1 LUC7L2 LURAP1L LUZP1 LYPD6 LYRM9 LYZL1 LYZL2 MAGEB1 MAGEB3 MAGEE1 MAN1A1 MAN2A2 MANBA MAP3K2 MAP3K3 MAP3K7 MAP3K9 MAPK10 MAPK6 MAU2 MBNL3 MCC MCTP2 MCU MDGA1 MDGA2 MDM4 MED1 MED9 MEF2D MEGF9 METTL21A METTL8 MEX3A MFRP MFSD6 MGST1 MICU3 MIER1 MIER2 MIMS1 MINPP1 MIP MLLT3 MLLT6 MMGT1 MMP16 MMP28 MOB3C MON2 MRC1 MRFAP1L1 MRPS14 MRPS35 MSI2 MSL3 MSX2 MTCL3 MTMR10 MTMR3 MTRFR MTX2 MTX3 MYADM MYCT1 MYH7 MYO18A MYOCD MYOZ1 MYRF N4BP2L2 NAA50 NAP1L1 NCAM1 NCAN NCBP2 NCK2 NCOA2 NDUFA9 NEGR1 NFE2L1 NHERF1 NHLRC3 NHSL1 NIBAN1 NID1 NIPAL3 NIPSNAP3B NKD1 NLRP5 NMD3 NME6 NMNAT2 NNAT NOL8 NOP9 NOS2 NOVA2 NPAS4 NPEPPS NPM3 NPR3 NRP2 NRSN2 NSD1 NSL1 NTAQ1 NTRK2 NUAK1 NUCKS1 NUFIP2 NYNRIN OCA2 OLIG3 ONECUT2 OPA1 OSBPL10 OSBPL8 OSMR OTUD7B OVOL2 P4HA1 PABIR1 PANK3 PAPLN PAX2 PAX7 PAXBP1 PBRM1 PCK1 PCNP PCP4 PCSK1 PDE4B PDE4D PDE7A PDK3 PDS5A PEX5L PF4V1 PGGT1B PGM2L1 PGP PHACTR4 PHF12 PHF19 PICALM PID1 PIGM PIK3CA PIK3R1 PIK3R2 PIP4K2A PITPNM2 PITPNM3 PLCXD3 PLEKHF1 PLEKHG4B PLGLB1 PLGLB2 PLIN5 PLP2 PLXNA2 PLXNA4 PLXNC1 PML POGLUT1 POM121 PPARGC1A PPARGC1B PPFIA2 PPIF PPM1E PPM1H PPP1R11 PPP1R14D PPP1R15B PPP1R16B PPP1R3F PPP1R9A PPP3CA PRIM1 PRKAB1 PRKCD PRMT8 PROS1 PRRC1 PSD3 PSG1 PSMG4 PTEN PTGER3 PTK7 PTP4A2 PTPN11 PTPN14 PXK QDPR R3HCC1L RAB11FIP1 RAB27A RAB2B RAB6A RAB6C RAB7A RAB8B RABEP1 RAC1 RAD18 RAD54L2 RALA RANBP3L RAP2A RAPGEFL1 RASSF6 RAVER2 RAX2 RBBP4 RBFOX1 RBM26 RBM27 RBMS3 RCOR1 RCOR3 RDH10 REEP3 REL RERE REV3L RFWD3 RFX7 RHBDL3 RHEB RHOB RHOBTB3 RILPL1 RIMKLA RIOK3 RIPK1 RNF130 RNF181 RNF185 RNF44 RNFT2 ROCK2 RP2 RPL32 RPP14 RPRD1A RRP8 RSL1D1 RTN3 S100PBP SACK1H SASS6 SAT1 SCAI SCN2A SCNN1G SCUBE3 SDC1 SDF4 SEC24A SEL1L3 SEMA3A SEMA4F SEMA4G SEMA6A SESN3 SETD3 SETX SFRP5 SGCD SGMS1 SH3BGRL2 SH3RF1 SHROOM4 SIPA1L2 SIRPB1 SIX3 SKA3 SKIL SLAIN2 SLC10A7 SLC16A14 SLC1A2 SLC20A1 SLC23A2 SLC24A4 SLC25A16 SLC25A28 SLC28A3 SLC2A3 SLC2A4 SLC35G1 SLC39A1 SLC39A14 SLC39A9 SLC44A1 SLC44A5 SLC4A1 SLC4A11 SLC4A4 SLC4A8 SLC5A1 SLC5A12 SLC5A3 SLC5A5 SLC6A11 SLC6A20 SLC7A14 SLC7A2 SLC9A7 SLC9C1 SLIT2 SLIT3 SLX4IP SMAD2 SMAP1 SMC2 SMCO4 SNRPD3 SNTB2 SNX1 SNX11 SNX20 SNX3 SOCS2 SOCS7 SOHLH1 SORCS2 SORL1 SOWAHA SOX11 SP1 SP8 SPATS2 SPCS2 SPINT2 SPRED1 SPRY3 SPTSSA SPTSSB SRF SRGAP3 SRP19 SRP72 SRPX SRSF6 SS18 SSTR3 ST8SIA1 STEAP3 STK3 STK35 STK4 STOX2 STRADB STRAP STRN STT3B STX6 STXBP4 SUCNR1 SUCO SUGP2 SUMF1 SUPT3H SURF6 SUSD5 SUZ12 SYNJ2BP SYT11 SZRD1 SZT2 TANC2 TBC1D12 TBC1D13 TBC1D16 TBC1D26 TC2N TCF19 TEAD1 TEF TENM1 TGFBR1 TIGD3 TJP1 TLR4 TM9SF3 TMCC3 TMEM123 TMEM167B TMEM182 TMEM183A TMEM200A TMEM200B TMEM260 TMEM53 TMEM63C TMEM81 TMEM86A TMEM87A TMF1 TMIGD1 TMTC1 TNFAIP6 TNFRSF13B TNFSF12-TNFSF13 TNFSF13 TNPO3 TNRC6B TNS1 TNS4 TOB1 TOM1L2 TOR1AIP1 TOX3 TP53INP2 TP63 TPH1 TPPP TPTE TRAF3 TRAF6 TRANK1 TRHDE TRIM13 TRIM56 TRIM58 TRPC5 TRPM3 TRPM8 TSHZ3 TSKU TSNAX TSPAN15 TSPY10 TSPYL4 TSTD2 TTC14 TTC33 TUB TWSG1 TXNL1 TXNRD3 U2AF2 UBASH3B UBR5 UFM1 UNC5C USF2 USH1C USP12 USP31 USP37 USP38 USP49 VAMP7 VAPA VCAM1 VPS13B VPS37C VSIG10 WAC WASF1 WASF3 WDR17 WDR26 WDR31 WDR76 WDR82 WFDC12 WNK3 WNT4 WNT8A WWC3 XBP1 XKR6 XYLT1 YOD1 YWHAQ ZBTB12 ZBTB20 ZBTB39 ZBTB44 ZBTB6 ZCCHC2 ZDHHC21 ZDHHC23 ZDHHC5 ZEB2 ZFAND5 ZFHX4 ZFP1 ZFP14 ZFP3 ZHX3 ZKSCAN1 ZKSCAN8 ZNF185 ZNF2 ZNF208 ZNF224 ZNF236 ZNF25 ZNF275 ZNF280B ZNF324 ZNF347 ZNF37A ZNF384 ZNF391 ZNF410 ZNF449 ZNF461 ZNF480 ZNF501 ZNF676 ZNF697 ZNF701 ZNF704 ZNF705A ZNF708 ZNF728 ZNF737 ZNF777 ZNF804A ZNF831 ZNF99 ZRANB1 ZSCAN30 ZSWIM6 ZXDB
